Paper: PMC10915174
Gene lists read by software from the paper's tables and supplementary files (Rummagene). Names were converted to human gene symbols, whatever the organism studied; row order is not kept.

Column: 41598_2024_Article_55234.nxml-Table_1-GENE
Genes (5): BGLAP COL1A1 SPP1 GAPDH CACNA1C
